Paper: PMC10713585
Source: Rummagene, which extracts columns of genes from supplementary tables. Genes are given as human symbols even where the study used another organism, and not in the table's order.

Column: 41598_2023_49281_MOESM8_ESM.xlsx-Sheet_1-gene
Caption: patterns of their partner components in the lung (Fig. 6, Supplementary Tables S6 and **S7**)  Supplementary Table S7
Genes (5): IL6, BDKRB1, CALM3, CALM1, CALM2

Column: 41598_2023_49281_MOESM6_ESM.xlsx-Sheet_1-Gene
Caption: the non-lung components of the ligand–receptor pairs in the liver (Fig. 5, Supplementary Table **S5**)  Supplementary Table S5
Genes (27): GLG1, SLURP1, PF4V1, IFNGR1, DSG2, CD274, CXCL13, ACKR3, PDCD1LG2, SELPLG, CXCL16, CD44, SLURP2, PCK1, ENTPD1, ACKR1, PF4, CXCL11, CXCL9, DSG1, KNG1, CEACAM1, CXCL10, IFNGR2, IL6ST, IL6R, CXCR3

Column: 41598_2023_Article_49281.nxml--Ligand_IPF-DEgene
Caption: For the 17 ligand (non-lung)–receptor (lung) pairs (from Step **4**)  KEGG pathways of the ligand–receptor (IPF-DEgenes) pairs and their signaling molecules (IPF-features)PF4V1CXCL9CXCL10CXCL11CXCL13PF4CXCL16KNG1
Genes (5): IFNG, CXCL10, CXCL11, IL6, CXCL9

Column: 41598_2023_Article_49281.nxml--Receptor
Genes (6): CD44, GLG1, ACKR3, ACKR1, CXCR3, CEACAM1

Column: 41598_2023_Article_49281.nxml--Ligand
Genes (8): CXCL13, PF4, CXCL11, CXCL16, CXCL10, PF4V1, CXCL9, KNG1

Column: 41598_2023_Article_49281.nxml--Receptor_IPF-DEgene
Genes (9): CXCR6, DSC3, BDKRB1, SELE, CXCR3, CXCR5, TMIGD3, CHRNA1, PDCD1

Column: 41598_2023_Article_49281.nxml--Latent_disease-omics_feature_IPF-feature
Genes (6): CAMK4, CALM1, CALM2, CALM3, PCK1, ELMO1

Column: 41598_2023_49281_MOESM2_ESM.xlsx-Sheet1-Gene_symbol
Caption: Using this approach, we identified 83 latent IPF-features (Supplementary Table **S1**)  Supplementary Table S1
Genes (78): ACSBG1, HHEX, BANK1, CLCN5, CALM2, ERAL1, SFPQ, VKORC1, LPIN1, MPEG1, FIP1L1, PIEZO1, ALAS2, SUGP1, ARL11, TIGIT, SRD5A2, NPHS1, DIO2, NPHS2, MC4R, H3-3B, RMI2, RHD, DDAH1, C1orf141, HRH2, H4C8, THSD7A, H4C3, POR, PHEX, CALM3, FAH, RAN, MOG, ARMS2, PWWP3A, AMH, FGG, RAB4A, HM13, MADCAM1, PSTPIP1, SSX2, BLTP1, TRG, FFAR1, IVL, PCK1, DGAT1, MTR, PLSCR1, RFC1, FFAR4, CAMK4, PLIN1, SPI1, ZBTB7C, VIM, UGCG, SSB, PRG4, H6PD, TCN2, USF1, SKIC2, AMD1, ELMO1, FAM167A, H4C2, APCS, ATP8B1, AVPR2, CHMP2B, TCL1B, CNDP1, CALM1

Column: 41598_2023_49281_MOESM7_ESM.xlsx-Sheet_1-Gene
Caption: the expression patterns of their partner components in the lung (Fig. 6, Supplementary Tables **S6**)  Supplementary Table S6
Genes (15): CXCL10, PDCD1, CXCL9, BDKRB1, SELE, CCL18, CXCR5, CXCR6, IL6, IFNG, CXCR3, TMIGD3, CHRNA1, CXCL11, DSC3
